Source: Rummagene, which extracts columns of genes from supplementary tables. Genes are given as human symbols even where the study used another organism, and not in the table's order.

Genes (5): ADAM19, ADAM23, ADAM12, ADAMTS5, ADAMTS6
Column: 12864_2023_9449_MOESM1_ESM.pdf-1-Unnamed_0; 12864_2023_9449_MOESM1_ESM.pdf-2-Unnamed_0; 12864_2023_9449_MOESM1_ESM.pdf-3-Unnamed_0; 12864_2023_9449_MOESM1_ESM.pdf-4-Unnamed_0; 12864_2023_9449_MOESM1_ESM.pdf-5-Unnamed_0; and 5 more
Caption: data. Informed consent and ethical approval have been obtained in original studies (Supplementary Table **1**)  Supplementary Material 1: Supplementary Tables 1–10

Paper: PMC10354922
